Source: Rummagene, which extracts columns of genes from supplementary tables. Genes are given as human symbols even where the study used another organism, and not in the table's order.

Genes (25): ABL1 ACTB ACTN1 ARF1 ARHGEF2 CALR CAPN2 CAV1 CORO1B DNM2 FLNA ILK LRP1 MYH9 PABPC1 PARVA PPP2CA PRKACA PRKCA RAC1 RACK1 RHOA TNS1 TUBA1B VCL
Column: nihpp-2023.11.15.566604v1.nxml--Total_Peptide_Spectra
Caption: 1.5 times in GS::RPM-1 samples compared to GS::GFP negative control samples (Fig 1B, D-F; **Table 1**)  Summary of adhesome components detected in RPM-1 AP-proteomics using C. elegans.Shown are cumulative results from seven independent RPM-1 AP-proteomics experiments. Reported are total peptide spectra for adhesome components enriched 1.5x in either GS::RPM-1 or GS::RPM-1 LD over GS::GFP negative control samples. Note adhesome components do not show more than 2 fold increase in GS::RPM-1 LD compared to GS::RPM-1 samples suggesting they are not likely to be ubiquitination substrates. Significance determined using Student’s t-test. For statistical comparison and fold enrichment, normalized values (see methods) are used. ***p<0.001, **p<0.01, ns = not significant, and na = not applicable due to detection in single proteomics experimentProteinIdentifiedLC-MS/MSRPM-1PAT-3ITGAUNC-112LIMS1/LIMS2ILKPARVATLN-1VCLPAB-2FLNAPABPC1TUBA1BMSN/EZRACTN1ACTBPPP2CACAPN2CAV1TNS1CALRRHOAPRKACAGNB2L1ARF1DNM2LRP1MYH9ABL1RAC1CORO1BPRKCAARHGEF2

Genes (231): ABI1 ABI2 ABI3 ABL1 ACTB ACTN1 ADAM12 AGAP2 AJUBA AKT1 ANKRD28 ARF1 ARHGAP24 ARHGAP26 ARHGAP32 ARHGAP35 ARHGAP5 ARHGEF12 ARHGEF2 ARHGEF6 ARHGEF7 ARPC2 ASAP1 ASAP2 ASAP3 BCAR1 BCAR3 CALR CAPN1 CAPN2 CASP8 CASS4 CAV1 CBL CD151 CD47 CEACAM1 CFL1 CIB1 CIB2 CORO1B CORO2A CRK CRKL CSK CSRP1 CTTN CYTH2 DEF6 DLC1 DNM2 DOCK1 ELMO1 ENAH ENG EZR FABP3 FBLIM1 FERMT1 FERMT2 FERMT3 FHL2 FLNA FYN GAB1 GIT1 GIT2 GRB2 GRB7 HAX1 HRAS HSPA2 HSPB1 ILK ILKAP INPP5D INPPL1 INSR IRS1 ITGA1 ITGA10 ITGA11 ITGA2 ITGA3 ITGA4 ITGA5 ITGA6 ITGA7 ITGA8 ITGA9 ITGAD ITGAE ITGAL ITGAM ITGAV ITGAX ITGB1 ITGB1BP1 ITGB2 ITGB3 ITGB3BP ITGB4 ITGB5 ITGB6 ITGB7 ITGB8 KCNH2 KEAP1 KTN1 LASP1 LAYN LDB3 LIMK1 LIMS1 LIMS2 LPP LPXN LRP1 LYN MACF1 MAPK1 MAPK8 MAPK8IP3 MARCKS MMP14 MSN MYH9 MYOM1 NCK2 NDEL1 NEDD9 NEXN NF2 NISCH NRP1 NRP2 NUDT16L1 OSTF1 PABPC1 PAK1 PALLD PARVA PARVB PDE4D PDPK1 PEAK1 PFN1 PIK3CA PIP5K1C PKD1 PLAUR PLCG1 PLD1 PLEC PPFIA1 PPM1F PPM1M PPP2CA PRKACA PRKCA PRNP PTEN PTK2 PTK2B PTPN1 PTPN11 PTPN12 PTPN2 PTPN6 PTPRA PTPRF PTPRH PTPRO PVR PXN RAC1 RACK1 RAPGEF1 RASA1 RAVER1 RDX RHOA RHOU RNF185 RNF5 ROCK1 SDC4 SDCBP SH2B1 SH3KBP1 SHARPIN SHC1 SIRPA SLC16A3 SLC3A2 SLC9A1 SMPX SORBS1 SORBS2 SORBS3 SOS1 SPTLC1 SRC SRCIN1 SSH1 STARD13 STAT3 SVIL SYK SYNM TES TESK1 TGFB1I1 THY1 TIAM1 TLN1 TNS1 TNS2 TRIO TRIP6 TRPM7 TSPAN1 TUBA1B VASP VAV1 VAV2 VAV3 VCL VIM ZFYVE21 ZYX
Column: media-6.xlsx-Adhesome-Human_Adhesome_Component
Caption: 132 mammalian adhesome components in C. elegans with 123 components having unique nematode orthologs (**Table S1**)  Table S1. Annotation of human and C. elegans adhesome components (excel)

Genes (105): ABI1 ABL1 ACTB ACTN1 ADAM12 AKT1 ARF1 ARHGAP26 ARHGAP33 ARHGEF12 ARHGEF2 ARHGEF7 ARPC2 CALR CAPN8 CAV1 CBL CD151 CD2AP CIB2 CRK CSK CSRP2 CYTH3 DLC1 DNM2 DOCK1 ELMO1 EVL FABP3 FHL2 FLNA FYN GAB1 GRB2 HRAS HSPA8 IGF1R ILK ILKAP ITGA6 ITGA8 ITGB1 ITGB1BP1 KCNH7 LASP1 LDB3 LPP LRP1 MAPK1 MAPK8 MMP14 MYH10 NCK2 NDEL1 NF2 NISCH OSTF1 PABPC1 PAK1 PARVA PDE4B PDPK1 PFN1 PIK3CA PIP5K1A PLCG1 PLD1 PPM1F PPM1H PPP2CA PRKACB PRKCA PTEN PTK2 PTPN12 PTPRA PTPRB PTPRD RAC1 RACK1 RAPGEF1 RASA1 RHOA RHOU RNF185 ROCK2 SDC4 SHC1 SLC3A2 SORBS1 SOS1 SPAG9 SPTLC1 SRCIN1 STARD13 STAT5B SVIL TES TLN2 TRIO TRPM1 TSPAN1 VAV3 VCL
Column: media-6.xlsx-Adhesome-Best_Reverse_Blast_C_elegans_to_Human
Caption: 132 mammalian adhesome components in C. elegans with 123 components having unique nematode orthologs (**Table S1**)  Table S1. Annotation of human and C. elegans adhesome components (excel)

Genes (32): ABL1 ACTB ACTN1 ARF1 ARHGEF2 CALR CAPN2 CORO1B DNM2 EZR FERMT1 FLNA ILK ITGA2B ITGA5 ITGA8 ITGA9 ITGAD ITGAV ITGB1 ITGB2 ITGB3 ITGB4 ITGB6 ITGB7 LRP1 MYH9 PABPC1 PPP2CA PRKCA RAC1 VCL
Column: media-8.xlsx-Human_Genetic_Variants-Human
Caption: identified in RPM-1 proteomics had human genetic variants linked to neurobehavioral abnormalities (Fig 2B, **Table S3**)  Table S3. List of human genetic variants in adhesome components associated with neurobehavioral abnormalities, related to Figure 2 (excel)

Paper: PMC10680716
